Source: Rummagene, which extracts columns of genes from supplementary tables. Genes are given as human symbols even where the study used another organism, and not in the table's order.

Genes (50): ANKS1B, APH1A, APOB, ARID1B, ASCL1, ATP11C, ATP6V0A2, CADM2, CAMSAP2, CBLB, CDK19, CELF2, CNTNAP1, CTNND2, DLL1, ELMOD1, FKBP1B, GAS1, HOXB8, HOXC8, KCNA1, MAPK4, MARVELD2, MIDEAS, MTCL1, MTDH, MYC, MYCBP2, MYF5, NEUROD1, NHSL1, PHACTR1, PIEZO2, PIK3C2A, PLEKHA1, QDPR, RAB3C, RALA, RDX, RFX3, SOX6, STK38L, STK39, STMN2, TENM1, THAP12, THRB, WIPF3, XKR6, ZC4H2
Column: Table4.docx-0-Gene_Symbol

Paper: PMC11912943
